Paper: PMC3321015
Gene lists read by software from the paper's tables and supplementary files (Rummagene). Names were converted to human gene symbols, whatever the organism studied; row order is not kept.

Column: pone.0034513.s003.xlsx-Sheet1-Supporting_Information
Caption: coefficient R = 0.88 for the 28 CpG sites highlighted in the present study (**Table S2**)  Reproducibility of the DNA methylation analysis and the methylation levels of the 28 CpG sites with differential methylation according to ALL immuno-phenotype.(XLSX)  Click here for additional data file
Genes (23): ACCS ACY3 CD300LF CEMIP2 COL6A2 CPNE7 CR1 EYA4 FXYD2 JAML LGALS8 MYBPC2 MYO3A PI16 RUNDC3B RYR3 SACK1A SEC14L4 THSD7A UQCRFS1 WDR35 ZNF462 ZNF502

Column: pone.0034513.s002.xlsx-Data_1320_CpG_sites-Unnamed_9
Caption: distributed over 413 gene regions, with 1–10 CpG sites per gene, remaining for analysis (**Table S1**)  Data across 1,320 CpG sites for all samples included in the study.(XLSX)  Click here for additional data file
Genes (378): ABAT ABCB1 ACACB ACCS ACY3 ADAM12 ADGRG1 AGAP1 AGER AIF1 ALDH1B1 ALDH1L1 ANPEP APOBEC3H APOL2 APOL4 ARHGAP8 ARHGEF25 ARHGEF3 ARL11 ARSA AS3MT ATF5 ATG10 ATMIN ATP10A ATP6V1C2 ATP7A ATRX BAG3 BAX BBS4 BCL2L13 BCR BDH2 BMP4 BPI BSPRY C1GALT1C1 C1R C1RL C6orf47 CAPG CAPSL CASP8AP2 CATSPERG CCDC125 CCDC15 CCL25 CD248 CD300LF CD44 CD68 CDC123 CDH11 CDKN2A CEACAM21 CELSR1 CEMIP2 CERS4 CETP CHAF1A CHD1L CHID1 CHST13 CKS1B CLEC10A CLEC4A CLGN CLTCL1 CNDP2 CNPPD1 CNTROB COBL COL27A1 COL6A2 COQ6 CPAMD8 CPN2 CPNE1 CPNE7 CPT1B CPVL CR1 CRACR2B CSGALNACT1 CTSB CUZD1 CYBRD1 DAPK1 DDR1 DEPTOR DIPK1C DLAT DLGAP2 DNAJC15 DNLZ DPEP1 DPM2 DPYD DSC3 DUSP6 DYNC2I1 ECM1 EHBP1L1 EPS15 ERAP1 ERCC6L EVC EVPL EYA4 FAAH FAM24B FANCA FAT1 FBLN2 FCHSD1 FGL2 FLVCR1 FPR1 FSIP1 FUCA2 FUT8 FXYD2 FZD6 GBE1 GBP3 GCFC2 GGT5 GIMAP2 GLI3 GNL3 GP6 GPANK1 GPR35 GSTM3 GSTZ1 GTPBP10 H2AZ1 H2BC5 HCAR3 HELB HIBCH HLA-DOB HLA-G HRK HSPG2 HYLS1 IER3 IGF2BP3 IGSF3 IL12RB1 IL17RC IL17RE IP6K2 IQCE IQCN IRAK1 IRF5 ITGA6 ITIH3 ITIH4 ITM2C JAG1 JAML JCAD KCNMB3 KIF14 KIF7 KLHDC4 KLHDC7B KLRK1 KNSTRN KRT1 L3MBTL3 LAMC1 LCN10 LDLRAD2 LGALS8 LGMN LIG4 LIPC LLGL2 LOXHD1 LPCAT2 LRP1B LRRC25 MAD2L1 MAGEF1 MCL1 MED16 MERTK MFGE8 MICA MICB MMP14 MRPL18 MS4A14 MUC4 MYBPC2 MYH11 MYO10 MYO18B MYO3A MYOM1 MYOM2 NAXD NCR1 NFATC4 NHERF2 NID2 NKAIN4 NOTCH1 NOTCH3 NRP1 NRXN3 NT5C3B NT5E NUP210 OAS1 P2RX7 P2RY11 PALD1 PANX1 PATJ PAX8 PCDHGA12 PCLO PDE4A PDE4DIP PDLIM5 PECAM1 PER3 PGAP6 PGM1 PI16 PKLR PLD2 PLEKHG2 PLEKHG4 PLXDC2 POMZP3 PON2 PON3 POU5F1 PPIL3 PPP1R13B PPP1R15A PROCR PTEN PTK2B PTPRN2 PXDC1 PYROXD2 QTGAL R3HCC1 RAI14 RARS1 RASAL1 RAX2 REG4 RELL2 RNASET2 RNF168 RNFT2 ROR1 RPS6KL1 RRAGC RTP4 RUNDC3B RYR3 SACK1A SDC2 SDCBP2 SEC14L4 SEC31B SERPINB6 SERPINF1 SERPINF2 SH3PXD2A SHANK3 SHROOM3 SIRAL2 SIRPB2 SLC12A7 SLC14A1 SLC15A2 SLC22A4 SLC2A9 SLC67A1 SLC7A3 SLC7A8 SLCO5A1 SP2 SPATA20 SPATA6 SPATS2L SPCS1 SPON2 ST3GAL3 STK33 STRN3 STXBP5 SUPT20H SYNM SYTL3 TACC2 TAGLN3 TAP2 TBC1D25 TBC1D4 TBC1D8 TCF7L1 TCL1B TCP11L2 TESMIN TEX261 THG1L THUMPD3 TICRR TMEM176B TMEM187 TMEM217 TMEM43 TMTC4 TNF TNFRSF10A TNFRSF11A TNIK TNXB TOP2A TPO TRAP1 TRIM10 TRIM45 TRIM66 TSPAN16 TSPO TSPYL1 TTC39B TTLL13 UBA1 UMODL1 UQCRFS1 USP36 USP8 VANGL1 VARS2 VWA2 VWA8 WDR35 WDR4 WDR41 WDSUB1 WFS1 WHRN WSB1 WWOX XIAP XRRA1 ZACN ZC3HAV1 ZFP28 ZNF274 ZNF286A ZNF311 ZNF415 ZNF419 ZNF443 ZNF462 ZNF502 ZNF554 ZNF597 ZNF624 ZNF641 ZNF667 ZNF75A ZSCAN32
